Paper: PMC11287949 (part 2 of 3)
Gene lists read by software from the paper's tables and supplementary files (Rummagene). Names were converted to human gene symbols, whatever the organism studied; row order is not kept.

Column: 12915_2024_1959_MOESM5_ESM.xlsx-Table_S2-Unnamed_1
Genes (19): FOSL2 HSF1 FOXM1 JUNB FOSL1 TF PBX2 TCF3 TGIF1 FOS RELA BATF ATF3 SPI1 MEF2A ZEB2 HIF1A TGIF2 USF2

Column: 12915_2024_1959_MOESM7_ESM.xlsx-Table_S1-Unnamed_1
Genes (2425): HAX1 ZNF517 ITPR3 ANP32B FAM184A ARL4C RNPS1 BANF1 EZR APH1B DNM1 RAC1 GALNT7 FEM1A FMOD ALS2CL TMEM128 TMEM107 KCTD4 BBS4 MASP1 CD200R1 GPR87 ERICH2 PDE5A POSTN TSPYL2 IL32 UBQLN2 DNM2 NTN1 FAM120AOS ADHFE1 MAF1 RNF185 DGUOK SMARCB1 TREX2 FHL2 HMOX1 GSTM3 IGBP1 LYSMD1 SNX18 NPIPB8 ATXN1L KATNA1 LAMTOR5 LYRM1 PECR POMP CDYL2 TMEM45A GTF2A2 GNA14 ANKDD1A ULK4 SCRN3 EIF4ENIF1 H2BC12 C1QTNF3 LRRC1 LRIG3 MAP3K10 TPM3 HCAR2 TAF12 GPAT3 OLFML1 IRAG1 SELP DPYD STOML2 TGM1 EMG1 ABAT POLR2A PAPOLA SRSF3 SRGAP2B PIP4K2C PSMG2 SPP1 PCP4L1 SYNPO2L YAP1 CAMLG ICMT DYNC2I1 ITPKB SPCS2 NPFFR2 PDLIM7 MACROH2A1 TTC33 PYROXD2 SERPINI1 SMNDC1 SLC2A12 IL6R PHACTR2 IL1RAP TM2D1 NBPF14 ARVCF CTU1 GADD45G RANBP2 RPL37 IGFBP5 ETS2 SNU13 SLC16A4 LAMP5 APBA1 CAPZA2 BTBD3 TMEM168 RAB21 CKS1B LIMS3 MUL1 ATP7A RPL5 IFIT2 RPL27A PAQR7 FES CARMIL1 PALLD LBH UQCRQ PRKAB2 ATP6V0A2 COX16 NOCT PROCA1 GREM2 ULK1 VWCE ZNF117 COL27A1 PHC2 BPGM MRPL21 TNFSF12 NNAT CYP8B1 PREX1 ZNF317 MSC C1GALT1C1 P3H2 GLA HDGF MLX PIGN TOMM7 MRPS30 GEMIN4 IPMK TMEM181 WNT2 GBE1 CHCHD1 NME6 FRZB PIGL TMEM14C TMEM132A CTSB RBBP8 RPL34 ZBTB47 TRPV4 PRDM8 DRG2 COPZ1 MPDU1 PTGES TMEM208 SRP14 TMEM14B CRAMP1 ANKRD53 RAPGEF3 CFAP58 PORCN OR51B5 INHBA RNF19A RAB15 COL28A1 USP9X ZBTB4 SERAC1 ERRFI1 GRAMD1B CBFB ATP6V0A1 CS CNNM4 KCNJ5 RDH11 MYCBP TAF3 HNRNPA0 ARAP3 ST18 PIGS GPR78 LEP GDPD3 EVI5L MANSC1 TOE1 TCEAL5 DIAPH1 SV2B ATMIN DRC9 C1D LDHA MED13L IGSF5 ATXN2 COX7B2 INSL4 TREM1 WDR89 PLXNC1 DCAF5 GLIS3 CITED4 ANKRD13B MT1F WBP2 ANKRD11 LHFPL2 HPS3 UBALD2 ZDHHC24 APLP2 ACOX2 GAB2 VSIG10L GAS2L1 ANKRD24 TSPAN13 CPLX1 PRSS22 SLC23A3 RPL11 CCDC28A SLC6A17 CCDC126 SEC23A ACVR2B TLCD5 NRN1 SLC28A1 MCFD2 AEBP2 MXI1 RNASE4 EGLN1 SRI BEST4 GPT2 SH3BP4 PTMA RRAD IL17RC CYP26A1 DPEP2 CXCL1 LAMA4 CFD FAM168B HINT3 OVGP1 ZNF76 SLC1A6 SFR1 ZBTB33 FTO SLC25A20 GSTZ1 GPR32 PPARG GLYR1 ACBD4 MAD2L2 SAP18 NR6A1 KLF4 SLCO4A1 KANSL3 CCDC127 TADA2A SNRPC DEGS1 MBD1 ARHGAP26 WDR43 EIF4H ZNF500 MYCN ARHGEF4 ABT1 IGSF3 TXK TMEM258 PIP5KL1 KLHDC9 SLC31A2 ATP2C1 HERPUD1 EPB41L2 ASB16 GPN3 CALML3 AMOT ARHGEF35 CTBP1 STC2 FAM20A FBXO28 NFATC4 ZNF765 IRS2 ACAD8 ACBD6 PDCD6 CNTROB RPS15A RAB1A HS1BP3 IL2RB AATF MSRB3 RBFOX2 GNB1 LEPROTL1 KLRG2 RNF40 FSTL3 BCL7C CYP11A1 DLX4 NPR3 IGSF6 TTI1 LIFR ADAM9 GRAMD1A UBALD1 PLA2G4A SLCO2A1 FANCE SH3PXD2B ZNF555 GSKIP AXIN2 RNF44 MS4A4E EDEM2 HSD17B1 GSTK1 UBASH3B ARMC5 CLIC4 ACP6 DYNLL1 TAF13 QPCT URI1 GORASP2 KLF11 PIP5K1C NAV2 RPL35 RPS8 FLNB FCER1G GATA3 MTMR6 EIF3E ADAP2 BCAT2 NOD1 HK2 WDR86 HMGB2 CGB8 ORMDL2 ASPHD2 APOBR DPM1 FER1L5 NFATC2IP ZNF596 KEL OCIAD1 BRCA1 ACOT4 PIGG GALNT3 DLG3 DEDD2 SYNC RFX2 NPM1 CFDP1 SIRPA ZFP62 CEBPG CD63 SLC6A8 NTRK2 STK17A NPIPB6 PRPF38A PJA1 P4HA2 GRB14 PPIL3 CSNK2A2 SLC22A11 NACA HNRNPK XAGE3 KDM3A KRT7 ZNF605 PARP6 UBE2K SSBP4 SERPING1 MTG1 RAD51B ERVH48-1 PRSS12 ST6GALNAC4 FBXO44 OLFML3 SFN CKB FBXW7 SLC2A9 ITGA5 SAP30BP IMPDH2 MLLT1 GCA MAN1C1 KIF17 VIPR2 DTX4 MYO1A RPL7A PRRG1 DENND4A LSM3 RBM19 ARHGEF10L ZNF821 EPHB6 SUPT7L SASH1 IL20RA PRR13 KIAA1217 UBR1 HACL2 DCTN6 SEMA4C ANXA11 CALM1 PKD2 RASSF8 SLC61A1 CTSZ DNAJB2 SRPK1 THAP12 ARSB TM9SF2 CNOT7 CHID1 GPR146 SPDYE1 ISM2 PFKL RALB PADI1 BCAP31 ZSWIM4 RPS7 ZNF791 MPEG1 ADPRS AP5S1 GRB2 ELMO3 CCSAP GDA ALOXE3 RTN3 DNAJC1 HYCC1 GUCY1A2 MORN2 ASAP2 CDKN2B PIGX VANGL2 CXCL14 ACACB RTCA ASNSD1 G3BP1 ASAH1 WWP2 AK6 POLR2C RPL22L1 BMP2 HDAC5 SMIM5 B3GNT2 TMX1 TIGD5 ITPRIP PTDSS2 MAB21L3 OSBPL2 SH3PXD2A PLXNB1 S100A7 KCTD17 JMJD8 ANXA3 NUTM2A LRP3 RAPSN SNX6 H2AJ APBB3 TMEM38B GPR157 ELF4 DDIT4L SFI1 TDP1 ALKBH4 MXD1 MRPS14 XKRX PROM2 UNKL CRTC3 FAM3B OR51B4 HARS2 FURIN SYF2 GALNT2 SLC37A2 ARTN WDR82 TUSC2 NECTIN4 EIF1AD RPS27L NDE1 CAMK2N1 SH2D3A HNRNPF LRG1 OAS2 GPR17 SPDYE2B TMEM42 TUBG2 TAX1BP1 CXCR6 ACOT7 STK11IP SP5 DNAJC19 TRAPPC12 FBXO34 BATF FMN1 ZNF778 SIRAL2 PSENEN UBE2H PBLD PABIR1 CARD10 CITED2 AHNAK MTMR4 ACTR3C TMCO1 PPP1R12C DPH3 GMNN SYT1 CKS2 KRT15 BSG MAF TIE1 LSM1 PURB GCHFR DIMT1 RPS25 SNRPE TESK2 ENO3 TRIM35 FAM78A VAT1 ZNF554 SPICE1 NEBL POFUT4 TXNL4B NCSTN RASL10A ARNT2 CCDC88C KMT2E ERP44 PCBD1 CPOX BRAF H4C8 ARMC6 SLC26A6 INPP5B DGKA ZFYVE21 BCAS2 NHEJ1 CX3CR1 STC1 ERP29 CAPN15 SELENBP1 IL2RG PAWR MUC15 TCEAL9 GOSR1 RAB33B BMX SRSF5 SLC20A1 FBXL3 MAPK8IP2 TMEM102 MGAT3 SAFB UMAD1 FTH1 SLC60A2 HLF VAC14 RNF207 MAPK8 WBP1L GGTA1 CYP4V2 CYB5R1 SNRPG GPCPD1 P2RY14 SRGAP2 RPS27A ZNF319 LGALS3BP FUT8 PAIP2 TSLIG3C RPS20 INSIG1 CSAD GPATCH11 CYYR1 SND1 PLCB3 AGPAT5 BOLA1 DLST SLC6A6 BBX HOMER3 DOCK5 ANKRD6 SLC2A3 VWA5A PPP1R3G TAB3 COL8A2 RUSC2 MRPS18A KCNE1 IRS1 TMPRSS6 ACOT2 SEMA4B DUSP4 MOSPD1 RPL39 KLHL12 HDAC1 TUFM PPP1R3C CABLES1 AMMECR1L PLLP PDIA5 TMC5 HPGDS NIPAL3 ABHD15 IFFO1 XRRA1 UBE2D2 RPL10 SWAP70 SLC25A27 GNA12 OCRL MYO18A STYK1 SPATA9 GAR1 TMEM192 CHAD UGGT2 HMGB3 NRSN2 SLC19A2 H2AC18 SMKR1 RSPRY1 CRYBG1 ING5 RNASEH2C ARL6IP6 TRAK1 NTF4 BTD PPFIA4 MELK IRF3 RHD THEM5 COX4I1 EIF4EBP2 CALR MAML1 RALGAPA2 CCDC122 H1-0 STX6 MMD CDK9 BAZ2B PRR33 RPL10A LCP1 ACOT13 GLE1 NARF RASA4B SPIN4 LIN7A SF3B3 ERGIC1 KIAA1549 MXRA5 ZC2HC1A ZNF888 TSG101 NIPSNAP2 FOSL2 RPL31 ANKRD39 RASD1 CGB3 CLPX PTBP3 CGB7 SRPK2 LRFN3 FBRSL1 PDCD10 TCEAL8 PCTP GDI2 EPN1 SEMA4A ALPP MCCC2 SPCS3 PRX COL17A1 ALDH4A1 TBC1D22A RANBP10 ACTR2 FGF7 FGF10 PDLIM2 PATJ FBXO45 PCNX4 PEA15 CD209 SMARCC1 STAT5A KBTBD7 DNAJB6 CHKA FGD6 PIK3CB TACC1 CPNE1 SMIM3 ADNP CPA1 UFSP1 ALKBH5 BCAR3 RNF122 CYTL1 FAM20B GPR155 CARD16 RPL13A FKBPL ZNF770 GAST MKRN1 TTC1 NCOR2 SLC2A5 RPL29 GJA5 IL12RB2 SLC25A30 SPDYE3 ZNF787 SOD1 RPL27 PM20D2 DNMT3A NEDD8 ZFAND3 TCTA SIK2 RPL32 SH2B3 NOB1 TBC1D8B SCGN MTNR1B XPA BAG3 ERCC1 ADD1 MED4 EIF1 NEK11 IL27RA RPL24 PLA2G12A ZSCAN12 S100A6 IL36RN SARNP TMEM8B LOXL1 ASTE1 LATS2 DLX6 KRT17 NDRG1 ZNF525 BTG2 ARHGEF16 NKRF SLC25A36 OXER1 CUX1 MRS2 NIM1K RASL11B DEDD ATP6V1D RRAGC ADCY7 CENATAC PLEKHM3 MRPL51 ARRDC3 GFOD2 RAP1A WHRN ACTR6 GTPBP2 LTB4R CNPY4 SETD5 ELL PLXDC2 DOCK1 FBXL18 TTLL4 TMEM236 CGB5 F13A1 GOT1 KLC2 KMT5A CD84 TAF10 LDAF1 STRADA TRIM62 ZNF860 ARHGAP4 PDE9A ATG4D ADIRF DROSHA CNIH4 EDNRB OS9 GUCA2A MMP15 COG3 SLC18B1 RPL18A TPT1 TMEM139 LCMT1 SLC35A2 G3BP2 RARRES2 TRABD ZNF350 KCTD5 EXOC3 TOP3B LAMB2 LYPD6 IL33R GLRX TJP2 GALE ACTL6A ENTPD1 SDF2 CCRL2 RPS16 SACK1B LYRM2 COX7A2L AK4 AIP F2RL2 FOXN3 KLF3 UBA2 NRBP1 LIAS ENPP1 TXNDC12 SLC23A2 EFNB1 CLDN14 ISLR RIPPLY1 ARHGAP28 ACTR3B DSN1 ISCU C2CD2L KCNF1 EVL RPL4 SMIM43 SAMD12 HBS1L CES2 ZMIZ1 SLC1A3 RPS3 FNBP1L UBE2B SMOC2 CES4A ZNF628 FLVCR2 PLVAP GBP1 MFAP1 FZD1 PRDX1 UNG WDFY2 CSHL1 CNN3 FOXO3 MRPS33 IST1 PARD3 TVP23A COQ6 BUB1B RHBDD2 ZNF677 RGS16 SLC7A4 AFAP1 SLC25A40 TMEM101 HDAC7 TLE1 DDX31 KBTBD8 MTA1 P2RY2 SH3BP5 ZMYND11 PNKP FSTL1 VN1R1 ZNF799 ATRN ITM2A SLC38A9 ANXA4 OAF TPST1 TP53I13 GIMAP6 FCHSD2 SYT7 LZIC SYDE1 H2AC17 ILK RPN1 TRAK2 DHX29 ABCG1 DGCR8 TYROBP ITSN2 UNC5CL TPI1 ERLIN1 EPS15L1 CD163L1 DUSP23 RANBP3 RYK CSF2RB CDC50B POLR1D RMDN3 NIT2 METTL25B TFPI2 PLEKHA3 USP6NL BCORL1 TIMP3 RPL22 HNRNPC ZNF416 P2RX5 H2AZ1 ADGRG1 UQCR10 SOX13 ZFP3 LIMK1 EPHB3 CCR7 MTIF3 CEP41 NSMAF HNRNPLL HSPA8 ZNF512B CRACDL RAB25 SRPX2 ANKRD10 ANTXR1 MAPKAPK2 ALAS1 SUFU SCARF2 SORBS3 LIMD1 PEG3 BIN2 MOB3C WIPF2 METTL6 SCOC RLF SDC4 PVR GPR34 HIGD1B LRRC32 DYRK2 SNX22 ATG16L2 ZFP36L1 TRIOBP MGAT5 CDC42EP1 PRSS27 CCDC91 APOC1 CD2BP2 ST8SIA4 PPIL2 DTNB TMTC4 SLC39A14 RPL7 PGBD2 IPO9 FAM156B INHA SLC1A1 CAPN14 ZNF195 NRBF2 CRACD LACC1 MCF2L ZNF614 UBE2N VPS25 SLC60A1 BASP1 FNTB MBTPS2 ZNF467 MFF CARD18 PCED1A ADAMTS3 MERTK TLE6 IP6K2 ZNHIT1 SPDYE2 PPIF MTX1 MMP14 TOB2 NDUFC2 RPL26 CDK2 GRAMD1C HDAC8 SUGP2 KCNIP2 CELF1 VMA22 CD300LG RPS17 VTCN1 ZNF133 DNAJC30 TSPAN7 P2RY6 ABRACL PDZD7 UBA5 GOLPH3L ABCA1 CETN3 MARCHF4 MINPP1 LSP1 MRPS26 EIF1B PCGF3 SSBP2 CXCR5 WDR33 SHMT2 CSNK1E SHISA9 MORC4 DPRX SUMO2 LTC4S DEFA3 GRK3 RPA1 RPS6KA6 ETNK1 KARS1 ARID3B ZNF37A HAAO AHDC1 CNPPD1 MAD2L1BP PTPRD RSPO2 SYNJ2BP GJB7 GPR158 PROCR HTRA4 ABI3BP KIAA1328 POMGNT1 FLT1 GCLM SARAF IL4I1 KLHL8 LMCD1 MED28 ASIC3 LRRC37A3 LYPLA2 NHERF2 DERL2 CHN2 RBCK1 OTUD1 RNASEK CLDN8 TPPP PPP3R1 LMBR1L STMN1 CD151 PDZK1IP1 FEZ2 RAB8A B4GAT1 VEGFC ACE2 PHYHIP PPP1R15A CTSV DKK1 NCOA4 RPS3A NDUFB4 TNKS2 RPL36A SGF29 STMN3 TOMM20 HEG1 TRIP10 PARD6B SLC38A3 EMP3 ENO1 ARIH2 POLR2H CCNY ELAC1 SPIDR ICA1 SMIM13 AKAP12 SS18L1 PDPK1 CIB2 KPNA5 SCARB1 GCFC2 ARHGAP24 NPC2 GOLGA1 PDHA1 CBX2 HSD11B1 NF2 CEBPA TVP23B EVI2A HACD2 NUPR1 NRCAM PPP1R16B GLMP RPL37A COA1 SUB1 CADM3 H4C16 MAP1LC3C RAB3B PLBD1 QKI ZNF395 FBXO9 PLCXD2 USP54 HMGN1 MED21 RNF125 RPRD1B HAP1 TLR3 ZNF362 CRELD2 TC2N IFIT1 RASA4 RCHY1 PDE4D RPLP1 KLRD1 H3C12 MDH1 TRIM45 LURAP1 TMEM259 TSEN54 CYFIP2 RARRES1 RNF223 LRRC42 SCRIB NEURL1B STAT3 ADGRG6 EEF1G TCEAL1 NANS COLEC12 SCN4B APLN ARPC5 ZNF827 IDH2 SLC25A43 TNMD LY6K MAFF ZNF830 SLC35D4 TRIM24 CCDC97 WWC3 NCEH1 GLRX3 SLC35F2 PPFIBP1 CST6 SIPA1L1 RAP2C ARMS2 ANKRD37 UBE2D4 THSD4 CTSH CIMAP3 ARHGEF15 TRPV6 OBSCN SCN1B ELK1 CUTA JADE1 DSTN RPL36 MLLT6 AACS PID1 MAOB MYO7B GRINA YOD1 ANP32E TSPAN14 CTHRC1 NOVA2 BCCIP NVL TMEM179B FAM47E KCNK17 BIN3 TRMT112 PPP1R1C SERPINA3 NTMT1 PLEKHF2 GLUD1 LSS LMAN2L SAP25 RHOBTB3 TMEM70 SPATA2 CISH PCMT1 BHLHE40 HEY1 ZNF135 MGST3 PACS1 SUN2 ABCA12 ADAM12 ST13 GPRC5B RPA3 ADORA2A LRRC8A TLR7 NECAP2 GTPBP6 SYS1 CPT2 RPS23 HSBP1 CHMP4B MRPS28 PTTG1IP RUVBL2 VAV1 RPL14 GALK1 PPP1CA MATN2 HNRNPA1 ACAD9 DCUN1D3 FPR3 ZNF316 NR2C1 OST4 SLC19A3 FOXJ2 FXN ARB2A BCKDHB TIMP1 MTHFD1L SDC2 STAT2 INTS6 PKM IRF7 PLOD2 MRPL15 ARRDC1 STARD5 CLK2 DNAJC7 HILPDA SYT17 RNF168 IRAK2 IRF6 DYNLT4 RGS11 MTIF2 MZT1 ACP3 CASP1 CTSK RPL35A VTN SEPTIN11 DEF6 MGRN1 RNF115 SCD VDAC1 YPEL4 RCOR1 NAA20 TRAFD1 CRKL GPAT4 MAP4K3 RUBCN ERLN MESD CLEC7A EEPD1 RPL23A ARSG USP27X ARL5A DNAH11 PDIA4 CTDNEP1 MEF2A AP2B1 AFF3 TMEM176B SLC6A2 PREP HCST RAB8B KCNA7 MAN1B1 NCF4 KLHL3 NDUFA1 RBM23 ATP6V1C2 GAPDH RNF170 LGALS8 CLDN9 EID1 HADHA ZFAND5 SDHC MFHAS1 POLR2F SLC16A1 TECR MAX ARMC9 EIF4E F11R PTRH2 EPS8L1 SKIC8 MAP7D3 SH3TC2 ZCCHC2 MCL1 SERPINE1 RAB3IL1 CADPS2 KIAA0753 DNAJC8 PTPRU CDK19 ALDH5A1 REXO1 MIEF2 NBPF10 ACTL10 SLC17A5 CDO1 POLR2J ZNF844 KCTD11 ZFP90 PPP2CB SLC25A19 GPNMB PTGES3 TNFRSF10D JUP GRB10 DMAP1 RALGPS1 CYB5B ARL16 SPPL3 ZNF430 ZSWIM5 AGA SMOX STAT6 SFMBT1 PODNL1 NOL10 CYBB PHF10 E2F8 TBC1D2 UGP2 ZNF114 ZNF606 FANCA G6PC3 F2R RPS21 NMT2 CBX6 CASR GRHL3 HMCN1 SMAP1 LYN SGPP2 FBLIM1 PHKA2 CXCL12 HIRIP3 ABHD17A MRPS11 TP53BP2 SMARCA2 MAML2 UFC1 FHIP1A TSGA10 ATP1A1 VCAM1 CYGB RHEB NUP88 ACAD11 NEDD9 PPL COX7C LAMC2 SIRT1 PDCD4 TDRD3 RELB DOCK8 DEF8 ARL2BP MED31 COX7A2 MPRIP ANKFN1 GCNT1 TMEM50A MYLK FBXL17 RPL41 BZW1 HPCAL1 KRT14 ORC4 TPD52L2 CHI3L2 LANCL2 KCTD2 PLPP6 MYO9A TET3 PNKD RELT LAMA5 BORCS5 NDUFAF2 RPL30 PKD1L2 FGF22 TPBG CSNK1G1 DPY30 KL HSPA2 TSSK3 ATP6V1B2 ZNF462 RSPH14 MVP SPIRE2 CCAR2 CYP2J2 LIMCH1 DDR2 PLEKHA2 ZMYND8 PLCB1 UNC119 PSG7 CYSLTR1 ZNF75A MYOF DUSP1 DEPDC5 MICAL1 ADCY6 CLC PLEKHF1 RDH13 PDZRN3 TOM1L1 EDF1 NFIL3 FBXL16 MORC2 SSR1 THY1 GMDS PLEKHH2 FRRS1 DGKG CBY2 UBE2Z NT5E SESN3 SOWAHC OPRK1 DBI HAUS7 SPX L3HYPDH RGN FBXL8 GNAI3 FKBP5 THOC1 ILF2 PFKP RPS11 CLDN19 PCCB KCNC4 LONRF1 RIMS3 GATAD1 MICU3 PSME1 SLC2A8 HELQ MKNK1 PCOLCE PCBP1 ETV5 USP31 COMMD6 CRNKL1 MFAP2 EMC7 ICOSLG FSIP2 TM9SF3 APP SLIT3 SEPTIN10 CGA LYVE1 PLAC1 SRSF2 MS4A7 CA4 UBL4A RPL38 DXO ZNF845 PAFAH1B2 THOC6 MAP3K8 IL1RAPL2 UBE2Q2 IQGAP3 IRF2BP1 ANGPTL4 ZNF669 S100A10 NSL1 PRDX5 KIFC3 ADAM33 ERGIC3 CFAP54 SYT15 MYL6 TIGD6 SPRY4 FGF12 PACS2 SYTL2 TM2D3 PPP1CC CAST RPL36AL NCAPD2 ARPC2 ZNF488 EEF1B2 ZNRF1 MAP2K1 SNAPC1 LMBRD1 CLMN SEC61G NFYB ATP6V0E1 GNG2 CFAP263 FGFR1OP2 COL7A1 FOXK2 ZNF697 TNFAIP8 POLR2J3 TBC1D8 ARSI TIMD4 BMAL1 PTPN3 SLCO2B1 ZDHHC9 ZNRF2 CXXC1 FBXO6 OPTN DERL3 BFAR CLDN6 TRAF1 SLC44A5 LGALS4 ESYT1 TMEM184B ACTA2 SDCCAG8 FAM156A APOBEC2 APOL4 CMC2 MRC1 RHOA SBF2 CORO2A KCNMB3 JTB BRI3 KIAA1671 SLC4A7 TRIM25 RSBN1 STIM2 ECHS1 EIF4B RDH10 SCUBE2 FAP AIF1L IGFBP7 STRIP2 GGCX CPED1 DLX5 SLC26A11 ELMO1 CORO6 NBPF3 NCLN RASA2 PIP5K1B PNCK BCL6 AQP1 HMGN3 ST6GAL1 MFAP5 AMPD3 BLCAP DENND2B CLDND1 CPSF4 LTF NMNAT2 NFKB1 SIK3 BTNL9 BTF3 CCNG2 U2AF2 PLPP5 YTHDF2 LTBP1 CPXM2 RPS24 MBNL3 ZNF616 RAB17 GGA3 CETP FBN2 LAMC1 MCC NCMAP IKBKB BSCL2 MOGS NEURL1 RAB11A KANSL1L LIG4 PSG3 CBR3 RHOD DDR1 CFAP184 CLN3 WFDC1 H3C15 NDFIP2 P4HA1 ACER2 BCL10 RPAP2 SYN3 FKBP9 TCF7L2 DSP PTPN12 SRSF9 AKNAD1 FKBP8 STEAP4 PSMD12 FRMD4A TMEM131 CERS6 TNNI2 PAPPA2 CXCR4 HSD11B2 L3MBTL3 RABGEF1 SUSD6 GABRB1 BMP6 STARD13 SNX9 PPIL4 GAN SPEF2 ICE1 WNT2B SACM1L UBB ZNF771 IFT25 MCCC1 ZPR1 BLNK SHROOM3 CYLD DCP2 FAM120A KEAP1 IGSF8 LSMEM2 SMUG1 PRPF40B SCMH1 YIPF3 TM2D2 CCPG1 LIMS1 KCNK1 ECM1 SNTB1 CBY1 BCL6B MRPL28 LHB B4GALT2 ALG5 EAF1 FBLN7 PIK3AP1 CIAO1 CEP72 ERICH5 PFKFB4 ZNF175 CROCC ATP6AP1 CAP2 ARSK CLN5 IMMT YEATS2 MRPL41 TRIM14 LAS1L DOT1L ANKRD9 FOLR2 RHBDD3 SMAD7 DNAJC25 RASGRF2 LGI4 METTL9 KATNIP GTF2I NLGN3 GRN PARP15 JPH2 SLC16A3 MAGOH GM2A CXCL10 PYGL DDA1 ZFYVE26 RPS6 ADAMTSL4 CD36 DNAJA2 TMEM176A TDRP ME3 ART5 WRAP53 METTL14 SLC35A1 TCN2 EGLN3 MORC3 CPEB2 VEGFA RMND5A SPEG ZNF414 SFXN3 ARHGEF7 EFHC1 TMA7 KIAA0513 GATA1 ACO1 SMG8 FASTK SREBF1 IGF2R TMPO ACOXL AMOTL2 CPNE8 TMEM109 MKS1 SLC9A4 MAP1S EFHD1 HEXIM1 DACT2 CYTH3 CTSA NRDE2 IBTK ANAPC5 TEX264 ADRA2A H3-3A MORF4L1 ZNF432 NUCB2 TMEM201 CLDN16 IPO11 AAK1 SIRT5 ZNF524 CARHSP1 SLC2A1 TPGS1 RNASE1 TCEAL4 PC RBM22 CETN2 NCKIPSD ADIPOR2 SEC11A NPNT EGFR DPP7 PIK3R1 UBTF LMO2 PLAC8 SERPINB1 PHF5A ARL14EPL CATSPER2 HBD TOR1B RPS13 IFNA1 CEP170B DACT1 ELL2 PMS2 SSH3 NR1D2 GCH1 PAM MSRB1 ELOVL5 USP28 UBE2L3 ICAM1 NAXD SFMBT2 TMEM141 LTBP4 TRIML2 ZNF174 OXSR1 WDR1 AP3S1 CSRP2 SIGLEC6 MTUS1 HSD3B2 CDR2L EHD3 ZNF441 IPPK ATP2A3 SLC22A23 NDUFA6 PPP2R5A TAF7 GABRG2 ACTN1 SLC45A4 DCAF10 DIO2 TPRG1L SCAF1 CUL2 PTCH1 FAM43A CCNB1IP1 NAT1 TFB2M GABARAPL1 FYN LTBP2 CCDC57 PMEL GLDN ACKR1 SERPINB9 FRS2 GPR68 PROM1 MED12L SLC9A9 SF3B6 EFNA1 SH3RF1 CCND1 ATL2 USP18 STK17B SLC10A3 SACK1H AVIL CD28 CNKSR3 DYNC1LI1 SMARCA1 SIGLEC14 UGCG ATG9B COL4A5 POLE3 ABCD3 ARHGAP31 SDC3 PDE7B IQGAP2 RIOK1 DISP1 PLEKHA6 KRT19 MYCT1 MGST2 MOXD1 CACNA1A MICAL3 ANGPTL2 SLC27A4 ABTB1 BNIP3L SHISA4 CARF KCTD3 CA10 STON2 RELL1 XKR6 CLDN1 MME NAT10 SAT1 COASY PAQR3 SBSPON UBAP1 UQCRH MOB3A SPAG4 RPL23 SLC25A35 GALNT11 HECTD3 MT2A SULT1B1 NDEL1 AP5B1 IRF2BP2 PRKD3 HBE1 TNIP2 ERLIN2 FZD7 NPEPPS LDLR SF3B5 SNX11 FCHO2 RPS27 ZNF529 STK24 KLHL42 ELP3 BTBD2 THSD7A ENG ATP6V0D1 SEC22B FCRLB DDX41 DHX57 PPIP5K2 NBAS ANK3 NFE2L2 RFK SELL LRRC58 MBD2 CLCN6 GPX3 SERF2 HYAL4 RAP1GAP2 ARID3A PPIB GALNT12 PSG2 MIIP SNRPB FKBP2 ADAM15 PHF7 AIF1 PRKACB SNRPD2 ADGRL3 RSRC1 SPON1 DUSP28 SLC40A1 ERO1A H2AC6 RPS14 ZNF331 HAS3 TERF2 CUBN USP3 MTFP1 TRAF3 TRIP4 RPL21 LAMP1 ZDHHC21 RCAN3 TMEM185A SLC11A1 ARHGAP42 SLAMF1 NAALADL2 BLOC1S6 ZNFX1 ARHGEF11 SNX33 ZNF22 PTGFR FNIP2 FPGS ARHGAP30 MYL9 PTGDS FABP4 EIF4E2 SDK2 MMP1 SURF2 ADGRF5 SEC22C MMP23B PLIN2 KIT GABRA3 DNASE2 RSL24D1 CACYBP AKIP1 HEXB HTRA1 PI3 ATF3 STOM HSPG2 DAD1 AHR LFNG ZBTB20 MID1 GPR108 ZBTB1 WDR75 ADCK1 MORF4L2 SLC44A3 ZNF837 ATP9B PPP1R2 L1CAM CTBP2 SNX3 DERA LRFN4 RPL12 KMT5B MMRN2 GSTA3 RANBP17 TIPE1 GBA1 SMPDL3A CTAG2 SEC14L1 DARS2 CGB1 SUV39H1 LSM10 NDUFA2 KRTCAP2 GRHL1 CDKN1B RABGAP1L MRM2 NHSL3 GNPTG PROSER2 MRPL14 RHOU HK1 TCAF2 ABCG2 EBI3 MRPS18C CLEC4M MSTO1 KXD1 NSMCE2 CLEC3B PIK3R2 ELF3 EIF3H ACTR3 EXOSC5 CPT1B RCAN1 GABRA4 CCND2 EPHA3 DUSP5 PRR22 MITD1 TRIM56 MRPL54 GPIHBP1 TANK FAM219A C4BPB OSTM1 NEK6 CAPZA1 SMIM12 DEAF1 HMCES PINX1 ACSF2 TMEM59 NDUFS5 HIC2 MX1 TRMT11 SCAPER COLQ AICDA RPL8 UBE2E1 BRWD3

Column: 12915_2024_1959_MOESM10_ESM.xlsx-Table_S1-Unnamed_1
Genes (18): TF RELA ATF3 JUNB PBX2 TGIF1 SPI1 FOXM1 BATF FOS TGIF2 HSF1 FOSL2 MEF2A HIF1A FOSL1 TCF3 USF2

Column: 12915_2024_1959_MOESM10_ESM.xlsx-Table_S1-Unnamed_2
Genes (1965): LIG4 LATS2 TRIM62 ERLIN1 NMNAT2 RUVBL2 RPS24 GRN BCAP31 HIRIP3 OCIAD1 TRAF3 DYRK2 ZNF174 DARS2 ZMIZ1 KDM3A CXCL12 ING5 H1-0 POSTN MUL1 CCDC122 SPP1 COA1 CERS6 TSPAN14 COL17A1 KLRD1 BZW1 CYP11A1 LYRM2 TSPAN7 SCN1B ANKFN1 ZPR1 TJP2 EID1 SLC25A20 SMARCA1 CATSPER2 RSRC1 VAC14 UQCRQ GLRX3 TPST1 RNF223 ERP29 NCEH1 NFIL3 GEMIN4 EIF3H DEFA3 ACE2 SUSD6 MCC CADM3 IRAG1 ZNF319 ZFAND3 MICAL3 RPAP2 STK17B CD84 RAPSN ZNRF2 ZNF512B HMCES IGBP1 KCNE1 COLQ PRSS22 TPRG1L SIRT1 SCN4B GSTZ1 FMOD LRRC42 EZR TMPRSS6 MTUS1 KIAA1549 DAD1 CARMIL1 VEGFC GPAT4 ITGA5 ZBTB1 LAMC1 PPP1R1C RCAN1 S100A6 MELK NUTM2A RNF185 PLEKHM3 ZBTB20 DCAF5 ZNF605 FOLR2 SLC38A3 CMC2 SPIRE2 MYO1A PIK3R2 ELL2 PPP3R1 GOLGA1 LEP JTB DPY30 THOC1 IL33R MRPL41 PCTP SCARF2 HS1BP3 SARAF HPGDS SLC35A1 FAP ACO1 KRT14 GAPDH SNX22 NCAPD2 CD163L1 ILF2 ARHGAP31 ACOT2 RELT DNAJA2 TRIP4 RPS3 KIF17 CETP KLF11 RGS11 DGCR8 APOL4 SEC14L1 GREM2 TUBG2 SCD GCH1 RIOK1 SAMD12 PNKP SMAP1 ANKDD1A NR1D2 ADAP2 DNAJC1 SELP ZFYVE21 SLC2A12 BATF KIAA1328 MCCC1 FNBP1L HILPDA ULK4 ZNF529 PCMT1 IFNA1 CCND1 ICE1 FSTL1 IL6R NSMCE2 KIAA1217 CPT2 VSIG10L ZNF524 MRPS18C MRPL54 GCLM GPR158 ARMC5 IP6K2 ZC2HC1A TMEM38B TRIM56 LGALS4 CLPX CNKSR3 ZNF770 RBM23 ARPC5 TFB2M P2RY14 MGAT5 SYN3 BRCA1 CCPG1 FNIP2 TADA2A ATP2A3 CASR TMEM14B TRAK2 VCAM1 PMEL GORASP2 ZNF76 AK4 STON2 RYK IBTK RPL23A CGB8 PROM1 BSG SLC1A3 PIK3R1 SLC7A4 GPR146 AVIL INTS6 FHIP1A LSP1 CPT1B SH3BP5 MSRB3 DNMT3A NTMT1 EIF1B TLR7 BMP6 TPGS1 CCDC97 SUMO2 LACC1 COX7A2 MLLT1 EPB41L2 CX3CR1 WDR33 SYNPO2L CEBPG MAP2K1 SPCS3 PSG7 CSAD TRAK1 NMT2 GLA CDC50B ANXA4 HAUS7 LDLR BCKDHB SRPK1 CUX1 SEC23A ZNF860 B4GALT2 CCR7 DPYD TSG101 ABRACL ANXA3 BCCIP PLA2G12A XRRA1 DUSP1 B4GAT1 IKBKB HAAO LCP1 NIPAL3 KL RHOBTB3 LTBP4 DNAJC30 FAM168B SYNJ2BP SBF2 PROCA1 SCGN WBP2 ALS2CL ZNF317 MFHAS1 PDE5A OS9 ELAC1 UBASH3B RPS13 PDLIM2 PTGES3 H4C16 PPP2R5A NOD1 GRK3 SLC6A2 ABTB1 HCAR2 ARHGAP4 EMC7 ANP32B RAB3IL1 H3C12 WNT2 WDR86 SYDE1 SMIM13 TERF2 FAM156A EPS15L1 DNAJC8 EPHB6 KCNIP2 SH3PXD2B SMARCB1 NNAT E2F8 H2AZ1 APLP2 PIGX SMOC2 WRAP53 MMRN2 TXNDC12 QKI TM9SF3 GALNT2 ACTN1 SORBS3 NEDD9 DNAH11 SERPINA3 XPA REXO1 G3BP2 RPL39 PEG3 FASTK ACTR3B DGKG COX7A2L FAM120A NECAP2 FRRS1 HDAC1 MAP3K10 MYL9 TMA7 RPL30 ZNF75A MAX ELF4 PALLD XAGE3 TSPAN13 GOSR1 RPL31 RANBP10 SLC16A4 FSTL3 ERRFI1 RPL10A PAWR KCTD3 SNRPD2 MRS2 HARS2 BRAF ST18 VEGFA ZNF771 GUCY1A2 GLMP ATP6V0A1 NDRG1 MAB21L3 MTHFD1L TTLL4 STAT6 LAMP1 IQGAP2 FBXL8 DNAJC7 ASIC3 FCHO2 BSCL2 CAPZA1 RPL18A UNKL CNTROB ANKRD37 SPON1 DNM1 LYPD6 NSL1 TMEM8B USP3 SAP30BP LAMB2 SPPL3 RIMS3 CD2BP2 CSNK2A2 MAD2L2 SOWAHC SLAMF1 ART5 VN1R1 PRRG1 ANKRD10 PLCB1 PROM2 GMDS SH3PXD2A KRT15 GAB2 MBD1 B3GNT2 IGSF8 THEM5 PLEKHF2 SH2B3 HMCN1 STARD13 KCNJ5 CITED2 UNC5CL PREX1 MICU3 KCTD11 CYP4V2 MAP1LC3C SPDYE2 RNF115 RTN3 RASL11B AP5B1 ERICH2 FRS2 ERLIN2 BCL7C ACAD11 SLC4A7 CLEC4M BMP2 HEY1 ABCA12 LMCD1 CA10 SYT15 ADGRL3 PLEKHH2 STIM2 VANGL2 GGTA1 CHN2 TDRD3 JMJD8 RALGAPA2 MTX1 F13A1 U2AF2 NCF4 GABARAPL1 HSPA2 MYOF ASAH1 ZNF596 FURIN PIP5KL1 PSG3 ALDH4A1 MRPS33 BCL6 PDIA5 CDKN1B NFATC2IP ZNF844 CNPPD1 CASP1 ICA1 SPATA2 RRAD CAMLG TDP1 MAML2 MAD2L1BP STAT3 TTI1 GTPBP6 TSGA10 ANTXR1 TIGD6 FBXO44 PSME1 ZNF616 DERA PPIL3 SNTB1 LYVE1 PECR SLC19A2 AHNAK CBR3 SLC44A5 SPDYE3 NBPF3 STYK1 NLGN3 GPR32 BCL10 TRIM24 BTD MMD UBE2D4 CTU1 PTPN3 ORC4 NUPR1 PRDM8 MTIF3 TIGD5 CD28 RBM19 SYNC SPX CNIH4 ABCG2 GPATCH11 INPP5B LIMS3 TNMD FOSL2 MANSC1 MOXD1 STRIP2 TCAF2 DACT1 PCCB CFAP263 HACL2 ATP6V1C2 SPRY4 PLIN2 CHKA NUP88 LAS1L CRAMP1 ME3 CLC LRRC8A SLC9A4 NBPF10 KCNC4 CRACD USP18 MORF4L1 TAF7 OLFML3 IRF3 KLC2 MYCT1 MPDU1 ACOT13 PDE7B MORF4L2 EFHD1 MRC1 SLC25A35 MX1 RSBN1 GOT1 DCP2 S100A10 FGFR1OP2 RNASE4 TSEN54 ACVR2B RHBDD3 F2R STRADA MCL1 INSIG1 SMNDC1 MIEF2 NAV2 GPN3 ATP6V0A2 ABT1 HEG1 ST8SIA4 CORO2A SFMBT2 C1GALT1C1 PAPPA2 EBI3 PCBP1 TAF12 EGLN3 NFE2L2 CNOT7 PAM NPR3 LTBP2 KCNK17 RRAGC ERCC1 TPM3 CARD16 CRNKL1 AXIN2 RNF44 ARAP3 LAMA4 UFSP1 H3C15 OST4 MXRA5 MRPS18A SGF29 RPL27A STMN3 KEAP1 SRSF5 RPLP1 ARL6IP6 ZNF628 ATP1A1 MESD ARHGEF16 BCL6B FBXL18 NPM1 BBS4 SCRN3 GBP1 FEM1A CXCR4 SELL ADIPOR2 NF2 RUBCN RABGAP1L STK24 ASNSD1 PARD3 PROCR GDPD3 TPD52L2 SEC22B P4HA1 UMAD1 TANK PDHA1 GCHFR CFAP58 KLHL12 CPED1 ALDH5A1 DPM1 FBLN7 PTRH2 YTHDF2 ARSG FTH1 ANKRD9 THY1 GMNN AP5S1 BHLHE40 CADPS2 APLN CXCR6 IGF2R SLC2A8 ASTE1 LFNG HLF RNF125 MYCBP ENPP1 DUSP5 ARSK PPFIBP1 LY6K ACAD8 DLST DUSP4 EVI2A UQCR10 DHX57 PDZRN3 DGKA APBB3 C1QTNF3 TOMM20 DSTN SLC2A3 FUT8 KMT5B AATF GPT2 ZNF195 SLC1A6 RBBP8 MGST2 PDLIM7 RASD1 EAF1 HELQ SHMT2 LDAF1 SIRT5 SIK2 CBX6 GABRB1 TRIML2 EFHC1 ANKRD24 RPS6 PAQR7 COX16 BTBD3 ELMO3 L3HYPDH PPARG ZFP90 MPRIP ZNF821 COL7A1 CGA EGLN1 ADAM9 LTB4R G3BP1 PINX1 CYB5R1 DERL3 FAM3B IL27RA CFD AHR PLVAP LDHA FHL2 CD200R1 WDR75 ENO3 CD151 SCAPER PKD1L2 AMOTL2 UBE2B ATP6V0D1 TSPYL2 DOT1L ADHFE1 LAMC2 MED13L SLC44A3 SLC22A11 TAX1BP1 ANKRD6 SCUBE2 FAM47E NKRF GPR34 ASB16 FRZB MUC15 MXI1 NR2C1 ACSF2 MCFD2 SDHC CTBP1 RPL5 TIPE1 SIGLEC14 TOE1 MAN1C1 PLEKHF1 WDR82 IPO9 MAN1B1 ERP44 DYNLL1 SPEG WIPF2 CGB5 DSN1 TRMT112 DOCK8 SHISA4 KPNA5 PFKFB4 HMGN3 BEST4 ARL4C APOBEC2 ZMYND8 GNG2 RELL1 NT5E IRF7 RNF122 IL4I1 TTC1 LANCL2 KCTD5 PIGN SUN2 FBXW7 ATG16L2 ADIRF CXCR5 KMT2E SLCO2B1 ANP32E TOM1L1 DLX5 ANAPC5 ZNF441 TMEM70 FAM43A SLC25A19 MAP4K3 SDF2 NEBL MYCN PC KIAA0513 BCAS2 RAP2C AIP RPL29 RPS21 SLCO2A1 OR51B5 NDUFS5 TMEM179B SLC39A14 ACER2 HECTD3 INSL4 NCMAP ELMO1 MORC4 GATAD1 TBC1D8B ADGRF5 RNF170 CRELD2 PYROXD2 SACM1L DYNLT4 COX4I1 SLC61A1 PRDX1 CRYBG1 IL12RB2 ETV5 GDI2 PMS2 KIAA1671 ARVCF NEURL1B PLAC8 NHSL3 GPR155 TMC5 SLC25A27 IGSF3 GALNT11 TREM1 RHEB WDR43 TRIM45 SELENBP1 CAPN15 RALGPS1 PSG2 KRT19 ARID3B DEF6 GAR1 DENND4A MAF NDUFAF2 MID1 SH3RF1 SRP14 UBR1 CRTC3 TACC1 RPL8 UBALD1 SLC11A1 SNX3 MSTO1 SESN3 DISP1 SEPTIN10 SACK1B STAT5A HTRA4 APBA1 CLIC4 TCTA OPRK1 PCNX4 CTSA CTBP2 SCOC GATA3 AKNAD1 NRDE2 LIMK1 CLN3 TMEM258 USP27X PCBD1 NEDD8 BPGM USP6NL MMP14 UBE2H AK6 GADD45G MEF2A POLE3 KCNMB3 HMGN1 ZFP3 CALR DSP HSPA8 RAB15 F2RL2 PTMA GALNT3 RABGEF1 FYN SRPK2 PYGL CELF1 MCCC2 UBE2K ZNF606 MOSPD1 MGRN1 DXO FPGS PDCD4 IRF6 TP53I13 JUP RASA4B CLDN1 JADE1 SYT17 GRB2 BTG2 NPFFR2 PHF7 DPEP2 SP5 FBN2 PLXDC2 CYBB CPXM2 SMKR1 FOXN3 NDUFB4 DHX29 ZFAND5 CLDN16 HNRNPA0 MAOB XKR6 IFT25 GABRA4 ZDHHC21 CITED4 ABHD15 HMOX1 ADGRG6 HEXB TYROBP MED21 NTN1 METTL9 PIP4K2C L1CAM TMEM102 G6PC3 RPS6KA6 IDH2 URI1 SPEF2 CXCL10 ULK1 RASL10A CYGB SLC23A2 ERICH5 SLC27A4 ARL2BP SMARCC1 LSMEM2 PTGES HAS3 SDC2 SNX6 TCEAL4 CS GRINA CST6 LIFR MSRB1 RASA4 RPL10 SMIM12 TTC33 PDE4D FABP4 UBE2D2 RPL37 ALAS1 IL32 CYTH3 SNRPE NTRK2 CSHL1 MITD1 GPCPD1 ARSI RAB21 IPPK RPL36A ABCG1 BMX ZNF37A MTFP1 PTPN12 BANF1 ADAM33 DIMT1 NDUFA1 CISH GGA3 DNAJB2 OLFML1 MED28 GTPBP2 HIGD1B FAM184A GLYR1 SLC2A5 CD63 CFDP1 P4HA2 MFAP2 NDUFA2 HINT3 OAS2 PLBD1 ELL FEZ2 DACT2 CLEC3B SFMBT1 GPX3 BUB1B TRAFD1 ZNF175 NIT2 RDH13 TLE1 MAML1 GSTK1 MIIP MATN2 MED31 RPL32 DERL2 TLCD5 LMAN2L PARP15 HYCC1 RNASEH2C CHID1 CUTA BIN3 TMEM107 CSNK1E H2AC6 TAF10 MTG1 UBE2E1 DEPDC5 FBXO9 TVP23B ARHGAP30 PDZD7 ENTPD1 ZNF430 AAK1 SLC31A2 MKS1 ICAM1 SNAPC1 TRIOBP GAST OR51B4 STC2 SERPINE1 ANGPTL2 ZNF517 EIF4E UBB ANKRD11 PORCN HNRNPA1 LIAS DEAF1 GSTM3 CACNA1A ORMDL2 BBX AKIP1 RASGRF2 USP28 CTHRC1 MTMR4 TMEM176A ZNF614 IL20RA ARL5A PM20D2 CRACDL SASH1 TCF7L2 DOCK1 GFOD2 LSS TOB2 CPNE8 ACOT7 PCOLCE PRX PLA2G4A EPS8L1 CDO1 ZNF677 TAF3 HAX1 VIPR2 RGS16 CDK19 PIK3AP1 PAIP2 HK2 ZMYND11 TAF13 HBE1 LTBP1 ZNF697 MRPS11 ARIH2 HDAC5 PI3 PPP1R15A ILK NAALADL2 FBRSL1 SLC17A5 SNRPC GBE1 PCED1A CDR2L TCEAL9 USP31 ZCCHC2 ARMC9 OAF ATMIN DIO2 CPOX ARHGEF11 STMN1 LRRC58 KIAA0753 SMPDL3A PIP5K1B OBSCN PLCXD2 CXXC1 RNF168 MLX MOB3A BMAL1 PRDX5 ISLR PTTG1IP MRPL14 PREP GRB14 FLVCR2 FGF22 RHOD RPRD1B ETS2 SLC20A1 NFATC4 ATXN2 MRPS30 SLC16A3 CDKN2B RDH10 ATG4D TDRP PHYHIP VWA5A CCNG2 H4C8 NCLN OXSR1 SSBP4 FKBP2 MERTK IL1RAPL2 DOCK5 CTSK FGF7 ALOXE3 SEC11A LAMP5 KIFC3 PPIF ERLN IFIT2 RPL13A ANXA11 SUV39H1 CKS1B SSBP2 BORCS5 CNNM4 ABAT KLF3 SLC16A1 TUFM SRGAP2 PTGDS UFC1 CRKL NCOA4 HADHA SLC35A2 PTPRD ATP6V0E1 BLOC1S6 TMEM185A GTF2A2 NOL10 GABRA3 CIAO1 EEF1B2 GAN ARRDC1 NFKB1 SLC26A11 TM9SF2 THSD4 PKM AEBP2 PDZK1IP1 POMP ACP6 ACAD9 RAP1GAP2 UBL4A WDR89 USP54 EFNA1 PLPP6 SPICE1 ELOVL5 SLC6A8 FAM156B HDAC7 CD36 AICDA SCRIB CCDC91 SLC60A2 GLRX SLC18B1 NIM1K HMGB2 SOD1 PHACTR2 TLR3 ACBD6 ZBTB47 GSKIP RPL22L1 PSMD12 IRS2 TSLIG3C FOXK2 FBXL3 ITPRIP RANBP3 HOMER3 SLC25A43 KLHL42 SUPT7L SURF2 RPL22 TCEAL1 FCRLB S100A7 NCKIPSD PEA15 KBTBD8 LHFPL2 CKS2 MFAP1 ACKR1 KLHL8 PACS2 CCND2 GOLPH3L ZNF135 PVR SHISA9 ATP6AP1 IL2RB HACD2 ANKRD13B EIF1AD INHA OXER1 AIF1 DROSHA HSD11B1 ALKBH4 NEK6 IST1 SUB1 GDA NHEJ1 SLCO4A1 ZNF316 HSBP1 RNF19A CAPN14 LTC4S H2AC17 RDH11 TMCO1 PARD6B CARD18 VAV1 KLF4 MICAL1 TMEM168 TIMP1 NRCAM HNRNPLL LRG1 PHC2 ALG5 TMEM50A RPL27 XKRX FCHSD2 ITPR3 DNAJC25 TRAPPC12 ZNHIT1 GLUD1 LZIC IMPDH2 PPP1R3C CCDC88C PRPF40B KBTBD7 SLC23A3 EPHA3 CEP41 NRN1 CPEB2 ABI3BP CES2 RNASE1 DIAPH1 FAM120AOS H2BC12 SNX9 CIMAP3 SLC1A1 ISM2 OVGP1 COPZ1 KMT5A SFN HPCAL1 TMEM259 ENO1 CUBN IL2RG ARID3A CCDC126 DLX4 MRPS26 PAFAH1B2 BTF3 MT2A TCN2 ZNF462 ZNF669 NAT1 RPS27L GPAT3 MKNK1 IL1RAP HSD11B2 MMP1 THOC6 PABIR1 STOML2 IGSF6 ZNF414 MTA1 AP3S1 TMEM45A TGM1 HSD3B2 LRRC32 BTNL9 TFPI2 RBM22 CLMN UGGT2 VMA22 NOCT MINPP1 RFX2 MKRN1 MRPL28 QPCT IGFBP5 NTF4 EDNRB PFKL STC1 SERPINB9 FAM20A ABCD3 IRF2BP2 NRSN2 ZNFX1 INHBA EVL EIF4ENIF1 TRIM25 DDR2 MMP23B CCAR2 EPN1 EPHB3 TNFAIP8 CES4A ARHGAP42 PIGS RASSF8 HDAC8 RFK COQ6 SRI FZD1 CD209 ZSWIM5 TXK ARHGAP26 MARCHF4 POFUT4 SEPTIN11 SFI1 GLDN OPTN ATP2C1 PLPP5 CLDN14 SARNP ADCK1 CAP2 GCA ARHGEF10L TNNI2 RAPGEF3 ERGIC3 SGPP2 CD300LG TNFSF12 RCOR1 GCFC2 SMARCA2 RPA3 PTGFR SBSPON DUSP28 APOBR ZNF432 CTDNEP1 NAT10 DMAP1 PLOD2 GABRG2 NME6 ADRA2A STAT2 GPR78 TRPV4 KANSL1L ALKBH5 AMMECR1L NOB1 KARS1 SLC2A9 NCSTN RNASEK SLC37A2 CTSZ CEP170B SNU13 MAFF TXNL4B LMO2 FAM20B SEC22C MTIF2 RASA2 SDCCAG8 ATP6V1B2 ADD1 SFR1 CHI3L2 RPL34 METTL14 RNF40 FBXO6 DNAJC19 IRF2BP1 AKAP12 CTSV FSIP2 DCUN1D3 ICOSLG MFF ALPP ACTL10 SPDYE2B YEATS2 ELF3 SMIM5 ZNF787 SEMA4B TMEM131 TESK2 ST13 PAPOLA RCHY1 FKBP5 GPR68 SWAP70 KLRG2 GNA14 SPIN4 ZBTB33 IGFBP7 LIMS1 CCRL2 CYTL1 DLX6 RAB11A MORC2 MRPS28 RPL4 TMEM176B DEDD2 TIMP3 GUCA2A SF3B3 BAG3 SUGP2 MXD1 LSM10 VWCE GALNT12 GALNT7 ZNF133 ZNF830 TPBG ATXN1L PHF10 MRPL15 FBXO45 TRABD GAS2L1 IL17RC ACOX2 CXCL1 RPL11 ANK3 ARB2A PPL METTL6 ZNF765 EXOC3 ARHGEF4 ELK1 UBQLN2 VTCN1 SAT1 CLDND1 HDGF OSBPL2 PID1 RBFOX2 NRBP1 DYNC1LI1 NBPF14 ANKRD53 DUSP23 LIN7A UBE2N NSMAF KCTD4 SLC6A17 FCER1G H2AC18 YAP1 NRBF2 ARL14EPL ACTL6A VAT1 LRRC1 DPP7 RLF SRSF2 CCSAP GLIS3 RPS20 JPH2 LGALS8 PRSS12 TMEM132A CGB3 SDC4 DDX41 UBALD2 YIPF3 SIPA1L1 RSPRY1 ACTR2 MBNL3 ATL2 NOVA2 MOB3C THAP12 GNA12 FAM78A MAP3K8 RGN AMOT ARSB COL4A5 PKD2 TMEM141 ARHGEF35 CYB5B IPMK ZNF791 BTBD2 KLHDC9 EIF4H POLR1D RAB33B RTCA VPS25 TSSK3 ZNF362 POMGNT1 GBA1 CLN5 MS4A7 DPH3 ARHGAP24 MAPK8 TIMD4 ACP3 IQGAP3 PIGG FGF10 ADAMTS3 SEMA4A RAB25 TCEAL8 RARRES2 RIPPLY1 SRPX2 BCORL1 GRAMD1C RPS14 SH3TC2 CUL2 UNG OCRL PJA1 DEGS1 POLR2F ADORA2A TMEM139 UNC119 FOXO3 ITPKB CPNE1 GSTA3 UGP2 TRAF1 COL8A2 F11R ESYT1 STEAP4 EIF1 SCMH1 AP2B1 LOXL1 WFDC1 FNTB HNRNPK UQCRH LGI4 LRFN4 TPT1 CABLES1 ARL16 STK17A MED4 RPS23 PHF5A EXOSC5 SFXN3 EEPD1 KCTD17 TBC1D22A HSPG2 NDFIP2 BRWD3 SLC35D4 MTNR1B SLC9A9 GIMAP6 SERPINI1 PURB TET3 CDK2 LAMTOR5 ITSN2 MASP1 SERPING1 CBX2 PPP1R16B MAP7D3 DNM2 TEX264 SIK3 RPS3A RSPO2 CBY1 CROCC ATG9B PTCH1 SMIM3 DTNB TM2D2 HK1 ELP3 GPR87 IRS1 C4BPB ZSWIM4 MTMR6 MBD2 SCAF1 SLIT3 FLNB SLC35F2 ITM2A THSD7A ZNRF1 NEK11 TM2D3 RCAN3 FES RAB17 SLC25A40 FKBP9 AGA POLR2H AFF3 SRGAP2B TC2N GRAMD1A SHROOM3 LGALS3BP SLC45A4 SEC61G PPP1CC MVP FXN FTO LMBRD1 ZNF395 CLCN6 BOLA1 GJA5 RMDN3 BNIP3L EMG1 ARRDC3 NDEL1 PLLP SNX18 UBA5 GNAI3 C2CD2L TAB3 SRSF3 BAZ2B CPA1 FLT1 RPL24 LRFN3 CYP8B1 SMIM43 CHAD TCEAL5 SF3B6 AGPAT5 TNKS2 GNPTG LIMCH1 PACS1 SNX33 ZFP62 CYLD CSRP2 CORO6 ATP7A SSH3 RHOA CARF PDIA4 PLEKHA6 HPS3 RSL24D1 CCDC28A SRSF9 WWP2 ZFP36L1 LRRC37A3 OTUD1 ZNF837 FBLIM1 SSR1 PLEKHA2 ACTA2 ABCA1 MGST3 ZFYVE26 PFKP DDX31 KCTD2 NBAS DENND2B SLC40A1 ASPHD2 CYFIP2 GNB1 ZNF827 MACROH2A1 CGB1 CLDN6 MGAT3 GALE ATP6V1D YOD1 NARF ZNF350 ATP9B IMMT GPNMB WDFY2 TNIP2 RAB3B ZNF331 COMMD6 LBH CBY2 TBC1D2 KRT17 PNKD ECM1 WNT2B DDIT4L CYP2J2 LRIG3 BLNK COASY ZDHHC24 EDF1 SMOX P2RY2 RPL37A KLHL3 CENATAC RPA1 PGBD2 SYT1 NUCB2 LIMD1 LMBR1L SLC2A1 MSC SACK1H RANBP17 PRKACB PLAC1 RPL23 CCDC127 MZT1 NDUFA6 CYSLTR1 DEF8 EIF4B IPO11 EFNB1 ZNF467 CYP26A1 MORC3 YPEL4 VTN SAP25 STX6 CXCL14 PPIP5K2 CACYBP APP LYPLA2 GLE1
